Source: Rummagene, which extracts columns of genes from supplementary tables. Genes are given as human symbols even where the study used another organism, and not in the table's order.

Genes (9): ATP6V1G3, BORCS8, HCN1, MANBA, PIK3C3, PKN2, PTPRD, SLC39A8, UNC5D
Column: media-2.xlsx-S5_Significant_SNPs_previous_OC-Unnamed_4

Genes (198): ABT1, ALOXE3, AMT, ARIH2, ATP5MC1, AURKB, BAP1, BORCS6, BSN, BTBD18, BTN1A1, BTN2A2, BTN3A1, BTN3A2, C3orf62, C6orf15, CADM2, CAMKV, CCDC71, CCHCR1, CDHR4, CELSR3, CIMIP7, CLP1, CSRNP3, CTNND1, DAG1, DALRD3, DNAH1, DNAJB7, FLOT1, GABBR1, GAPVD1, GIP, GPX1, GPX5, GPX6, H1-2, H1-5, H1-6, H2AC1, H2AC11, H2AC12, H2AC13, H2AC14, H2AC15, H2AC16, H2AC17, H2AC4, H2AC6, H2BC1, H2BC10, H2BC11, H2BC12, H2BC13, H2BC14, H2BC15, H2BC17, H2BC3, H2BC4, H3C1, H3C10, H3C11, H3C12, H3C2, H3C3, H3C6, H3C8, H4C11, H4C12, H4C13, H4C3, H4C4, H4C8, H4C9, HCN1, HES7, HFE, HLA-B, HSPA5, IER3, IHO1, IMPDH2, IP6K2, ITIH4, KLHDC8B, LAMB2, LRFN5, LSAMP, MAGI3, MAP1LC3B, MAPKAP1, MAS1L, MED19, MICA, MON1A, MST1R, MUCL3, MUSTN1, NCKIPSD, NDST3, NDUFAF3, NICN1, NISCH, NKAPL, OR11A1, OR12D2, OR12D3, OR14J1, OR2B2, OR2B3, OR2B6, OR2H1, OR2H2, OR2I1, OR2J1, OR2J2, OR2J3, OR2W1, OR5V1, P4HTM, PBX3, PCDHB14, PCDHB15, PCDHGA1, PCDHGA2, PCDHGA3, PER1, PGBD1, PHTF1, POU5F1, PPP1R11, PRKAR2A, PRSS16, PSORS1C1, PSORS1C2, QARS1, QRICH1, RABEPK, RBX1, RFT1, RHOA, RPP21, RSBN1, SCAI, SCAND3, SELENOH, SERPING1, SFMBT1, SFTA2, SLC17A2, SLC25A17, SLC25A2, SLC25A20, SLC26A6, SNF8, ST13, STIMATE, STIMATE-MUSTN1, TAF7, TCF19, TCTA, TEX47, TMEM107, TMX2, TRAIP, TRIM27, TRIM39, TRIM39-RPP21, TSNARE1, TUBB, UBA7, UBD, UBE2Z, USP19, USP4, VAMP2, VARS2, WDR6, XPNPEP3, YPEL4, YWHAB, ZBTB12, ZDHHC5, ZKSCAN3, ZKSCAN4, ZKSCAN8, ZNF165, ZNF184, ZNF322, ZNF391, ZNF804B, ZSCAN12, ZSCAN16, ZSCAN23, ZSCAN26, ZSCAN31, ZSCAN9
Column: media-2.xlsx-S8_mBATcombo-Unnamed_1

Genes (46): ARIH2, ATF6B, ATP5MC1, AURKB, BAG6, BTN3A2, BTN3A3, C3orf62, C4A, C4B, CCDC71, CCHCR1, CELSR3, CLOCK, CLP1, CTC1, CYP21A2, DALRD3, FLOT1, HLA-C, IER3, ITIH3, KLHDC8B, LAMB2, NCKIPSD, P4HTM, PABPC1L, PBX2, PGBD1, RABEPK, SERPING1, SLC25A17, SRD5A3, TMEM107, TMX2, TRIM10, TUBB, UBE2Z, USP4, VARS2, WDR6, XPNPEP3, YWHAB, ZDHHC5, ZKSCAN4, ZSCAN16
Column: media-2.xlsx-S10_SMR-Unnamed_1

Genes (289): ABHD16A, ADA, ADGRB1, AGBL3, AIF1, ALOX12B, ALOX15B, ALOXE3, AMT, APOM, ARC, ARHGEF15, ARIH2, ARRDC3, ATP1B1, ATP1B2, ATP6V1G2, AURKB, BAG6, BANK1, BLM, BLZF1, BORCS6, BSN, BTBD18, C2orf69, C3orf62, C6orf15, C6orf47, CACNA1D, CCDC170, CCDC181, CCDC71, CCHCR1, CCN5, CDSN, CELSR3, CEP135, CHD3, CIMIP7, CLIC1, CLOCK, CLP1, CNOT4, CNTROB, COL7A1, CRACD, CRTC3, CSF3R, CSNK2B, CSRNP3, CTC1, CTNND1, CYB5D1, CYREN, DAG1, DALRD3, DCP1A, DCPH1, DDAH2, DDR1, DDX39B, DNAH2, DPT, EFNB3, EIF4E3, ESR1, EVA1B, EXOC1, EXOC1L, FAM180A, FANCL, FES, FOXP1, FTCDNL1, FURIN, GALNT3, GLT8D1, GNL3, GPANK1, GPR27, GPX1, GRIK3, GTF2H4, GUCY2D, HCN1, HDDC3, HES7, HLA-B, HLA-C, HNF4A, HSPA1A, HSPA1B, HSPA1L, IHO1, IMPDH2, IP6K2, IQGAP1, ISL1, ITIH1, ITIH3, ITIH4, JRK, KCNAB3, KCNK15, KCNS1, KCTD18, KDM6B, KDR, KIZ, KLHDC8B, KRABD2, LAMB2, LRFN5, LSAMP, LSM10, LSM2, LST1, LTA, LTB, LY6G5B, LY6G5C, LY6G6C, LY6G6D, LY6G6F, LY6K, MAIP1, MAN2A2, MANBA, MATN4, MCCD1, MED19, MEF2C, MICA, MICB, MNMIP1, MPIG6B, MRPS15, MRPS30, MSH5, MTPN, MUC21, MUC22, MUCL3, MUSTN1, MYH10, NAA38, NCKIPSD, NCR3, NDEL1, NDUFAF3, NEK4, NFKB1, NFKBIL1, NICN1, NISCH, NKX2-4, NME7, NMU, NT5DC2, NUP205, ODF4, OR10Q1, OR10W1, OR1S1, OR1S2, OR5B17, OR6Q1, OR9I1, OR9Q1, OR9Q2, OSCP1, P4HTM, PABPC1L, PARP8, PBRM1, PDCL2, PER1, PFAS, PI3, PKIG, POU5F1, PRC1, PRG2, PRKAR2A, PRKCD, PROK2, PRRC2A, PSCA, PSORS1C1, PSORS1C2, PTPRD, QARS1, QRICH1, RALGAPA2, RANGRF, RBPJL, RCCD1, RFT1, RHOA, RIMS4, RMND1, RNF222, RNF227, RPL26, RTN4RL2, SAPCD1, SCN1A, SCN2A, SCN3A, SDC4, SELENOH, SEMG1, SEMG2, SERINC3, SERPING1, SFMBT1, SFTA2, SGO2, SLC13A4, SLC25A20, SLC25A35, SLC26A6, SLC39A8, SLC43A1, SLC43A3, SLPI, SMTNL1, SPATS2L, SPCS1, SRD5A3, STAB1, STEAP4, STIMATE, STK4, STK40, STMP1, STPG2, STRA8, SV2B, SYNE1, SYS1, TCF19, TCTA, TEX47, THEM6, THRAP3, TIMM10, TKT, TMEM107, TMEM140, TMEM161B, TMEM165, TMEM88, TMEM89, TMX2, TNF, TOMM34, TP53, TP53TG5, TRAPPC1, TSNARE1, TTC21B, TTPAL, TYW5, UBE2L6, UNC45A, UNC5D, UQCC5, UQCRC1, USP19, USP4, VAMP2, VARS1, VARS2, VPS33B, VWA7, WDR6, WDR91, WFDC12, WFDC5, WRAP53, XCL1, XCL2, XRN2, YPEL4, YWHAB, ZDHHC5, ZNF804B
Column: media-2.xlsx-S11_PsyOPS-Unnamed_2

Genes (242): ABT1, ACSF2, ADA, ADGRB1, ALOXE3, AMT, ARIH2, ARRDC3, ATF6B, ATP1B1, ATP5MC1, AURKB, BAG6, BAP1, BORCS6, BSN, BTBD18, BTN1A1, BTN2A2, BTN3A1, BTN3A2, BTN3A3, C3orf62, C4A, C4B, C6orf15, CADM2, CAMKV, CCDC71, CCHCR1, CDHR4, CELSR3, CEP135, CHADL, CHD3, CIMIP7, CLOCK, CLP1, CSRNP3, CTC1, CTNND1, CYP21A2, DAG1, DALRD3, DNAH1, DNAJB7, FANCL, FLOT1, FOXP1, FURIN, GABBR1, GAPVD1, GIP, GPX1, GPX5, GPX6, GRIK3, H1-1, H1-2, H1-5, H1-6, H2AC1, H2AC11, H2AC12, H2AC13, H2AC14, H2AC15, H2AC16, H2AC17, H2AC4, H2AC6, H2BC1, H2BC10, H2BC11, H2BC12, H2BC13, H2BC14, H2BC15, H2BC17, H2BC3, H2BC4, H3C1, H3C10, H3C11, H3C12, H3C2, H3C3, H3C6, H3C8, H4C11, H4C12, H4C13, H4C3, H4C4, H4C8, H4C9, HCN1, HES7, HFE, HLA-B, HLA-C, HSPA5, IER3, IHO1, IMPDH2, IP6K2, ITIH3, ITIH4, KLHDC8B, LAMB2, LRFN5, LSAMP, MAGI3, MAIP1, MANBA, MAP1LC3B, MAPKAP1, MAS1L, MED19, MEF2C, METTL14, MICA, MON1A, MST1R, MUCL3, MUSTN1, NCKIPSD, NDST3, NDUFAF3, NICN1, NISCH, NKAPL, NKX2-4, OR11A1, OR12D2, OR12D3, OR14J1, OR2B2, OR2B3, OR2B6, OR2H1, OR2H2, OR2I1, OR2J1, OR2J2, OR2J3, OR2W1, OR5V1, P4HTM, PABPC1L, PARP8, PBRM1, PBX2, PBX3, PCDHB14, PCDHB15, PCDHGA1, PCDHGA2, PCDHGA3, PER1, PGBD1, PHTF1, POU5F1, PPP1R11, PPP6C, PRKAR2A, PRSS16, PSORS1C1, PSORS1C2, PTPRD, QARS1, QRICH1, RABEPK, RBX1, RFT1, RHOA, RPP21, RSBN1, SCAI, SCAND3, SCN2A, SELENOH, SERPING1, SFMBT1, SFTA2, SLC13A4, SLC17A2, SLC25A17, SLC25A2, SLC25A20, SLC26A6, SNF8, SRD5A3, ST13, STIMATE, STIMATE-MUSTN1, STPG2, SV2B, SYNE1, TAF7, TCF19, TCTA, TEX47, TMEM107, TMEM165, TMX2, TRAIP, TRIM10, TRIM27, TRIM39, TRIM39-RPP21, TSNARE1, TUBB, UBA7, UBD, UBE2Z, UNC5D, USP19, USP4, VAMP2, VARS2, WDR6, XPNPEP3, YPEL4, YWHAB, ZBTB12, ZCCHC4, ZDHHC5, ZKSCAN3, ZKSCAN4, ZKSCAN8, ZNF165, ZNF184, ZNF322, ZNF391, ZNF804B, ZSCAN12, ZSCAN16, ZSCAN23, ZSCAN26, ZSCAN31, ZSCAN9
Column: media-2.xlsx-S13_Gene-based_results_summary-Unnamed_3

Paper: PMC11071577
